Paper: PMC8649962
Gene lists read by software from the paper's tables and supplementary files (Rummagene). Names were converted to human gene symbols, whatever the organism studied; row order is not kept.

Column: Table_1.docx-0-Name
Caption: for miR-21, and β-actin was the internal reference of mRNA. Primers are attached in **Additional File 1**  Click here for additional data file
Genes (5): HMOX1, IL6, NQO1, PTEN, SPP1
